Paper: PMC8780670
Source: Rummagene, which extracts columns of genes from supplementary tables. Genes are given as human symbols even where the study used another organism, and not in the table's order.

Column: ijms-23-00946.nxml--Gene_of_Interest
Caption: noted to be of visual interest based upon a comparative expression in UMAP space (**Table 1**)  Differentially expressed genes of visual interest in nonobstructive and obstructive HCMAC010680.5ALDOAAPODAPOEATP5BATP5EATP5G3ATP5IATP5JATP5J2ATP5LATP5OATPIF1B2MC14orf2CMYA5COX7A1COX7CCRYABCSRP3DESHLA-BHOOK2IGFBP7ITM2BKIF1CLUMMFAP4MYH7BNEAT1PALLDRGS5SERPINF1SLMAPTIMP1USMG5ZNF106
Genes (35): ALDOA APOD APOE ATP5F1B ATP5F1E ATP5IF1 ATP5MC3 ATP5ME ATP5MF ATP5MG ATP5MJ ATP5MK ATP5PF ATP5PO B2M CMYA5 COX7A1 COX7C CRYAB CSRP3 DES HLA-B HOOK2 IGFBP7 ITM2B KIF1C LUM MFAP4 MYH7B PALLD RGS5 SERPINF1 SLMAP TIMP1 ZNF106
